Paper: PMC12405927
Source: Rummagene, which extracts columns of genes from supplementary tables. Genes are given as human symbols even where the study used another organism, and not in the table's order.

Column: main.nxml-Table_3-Variable
Genes (10): TRIAP1, IL6, GH2, TNFRSF12A, DPY30, MME, ELOA, CCN4, ANGPT2, SRP14

Column: mmc1.docx-0-
Genes (56): STAT5B, ADM, FXN, ANGPT2, AARSD1, ATOX1, RNF41, SRP14, CD38, CCN4, TFPI2, CDKN1A, PVALB, EDA2R, CASP8, GFER, RILP, APEX1, MDK, ADAMTS15, GRPEL1, TRIAP1, SFTPA2, TNFRSF12A, GH2, SERPINA9, WFDC2, CCN1, SCAMP3, DNAJB1, HDGF, LAG3, SIRT2, EGFL7, YES1, MME, PFKFB2, RBP5, ELOA, KLK10, NT5E, CA9, HAO1, FGF23, KLK4, ACAA1, SORD, FGF21, RIGI, NDUFS6, KRT18, COX5B, DPY30, IL6, PPME1, AIFM1

Column: mmc1.docx-0-Unnamed_5
Genes (56): TST, PSG1, SKAP1, SUMF2, AKT1S1, CRADD, TMSB10, SCARA5, ENO2, CXCL13, CCL19, TBL1X, MIF, CA2, TNFRSF10B, CIAPIN1, ANXA3, THBS2, BST2, SPINK1, LAT2, NPM1, CXCL11, S100A12, CC2D1A, TCL1A, RSPO1, RWDD1, F11R, VWA1, METAP2, STX4, PXN, SCARB2, TNFSF14, GGT1, CALCA, ABL1, CLEC6A, HTRA2, SFRP1, MMP9, PTS, TNFRSF6B, EIF4B, PDCD5, LBR, CTRB1, IPCEF1, STC1, NSFL1C, MYOC, OXT, DBI, CDKN2D, FABP5

Column: mmc5.docx-0-Proteins
Genes (14): FGF23, ATOX1, ACE2, SPINK1, FSTL3, ADM, MDK, GDF15, GGT1, PTN, KLK4, CRIM1, LTBP2, HGF
